Gene lists read by software from the paper's tables and supplementary files (Rummagene). Names were converted to human gene symbols, whatever the organism studied; row order is not kept.

Genes (434): TNKS, RPS6KA5, PKHD1, MTNR1B, WNT3A, RERE, SLC40A1, SEMA7A, SEMA4C, BIN3, STK39, PDYN, RPL15, SRD5A3, BECN1, CHD5, PSMD14, MCOLN2, RGS13, CARHSP1, RNF8, NHS, DLG2, RP2, HUWE1, ZMAT5, KIDINS220, ETV5, SGK1, NTSR1, KLHL40, DAG1, ANAPC4, IFNG, ATP10A, HOXB1, ADSL, MYF5, BCKDHA, S100A8, ATP1A2, RGS11, IFNA8, CETN3, CCHCR1, WNT5B, HRH1, ZMYND8, F12, RHBDL2, OCRL, SHROOM2, TRAF6, MUTYH, CDK2, UXS1, GDI2, GPR32, HERC2, OSBPL7, PTEN, RNF128, PLA2G4B, RIPK1, PIK3R5, OMG, GALNTL5, SLC6A1, TREM1, CALCB, ITPR1, APBA1, PARL, DVL2, NKX3-2, SUSD2, RAMP1, EIF2S2, OR51V1, VSTM2L, PSEN1, GCN1, HCRT, PRKD1, ATP6V1E2, SRPX2, RAB8A, GALK1, AP3M2, VTI1B, STK3, ZNF138, ITGB1, CNST, SQSTM1, DPM1, DUSP22, SEMA6B, RAMP3, PLK1, SMAD3, ZBTB7B, SLITRK6, ERP29, PPM1F, COL7A1, GBP5, STATH, VANGL2, TF, HHAT, NCS1, CXCL5, NPFFR2, COX4I2, RDH12, SERPINF1, MACROH2A2, SALL3, SLC25A19, LINGO3, EP300, TAC4, ANAPC13, OR10A5, TOMM7, FPGT, OR6C2, ACTR1A, SLC2A4, EXOSC7, JAK1, PRKCQ, SUMF1, SHISA6, NPHP3, FGB, RPL7A, AQP1, PDE4D, UQCR10, SVIL, SLC25A24, CYFIP1, HEG1, ESYT3, KIF5B, PACSIN2, ZFP91, PSMC1, ADCY8, OR52L1, DNAH11, SHMT2, SLC8A2, KLHL6, EDEM1, PRRX1, SNAP91, USP12, CD3G, IL3, TXNL1, PSMD11, RNF14, BAK1, DLC1, ARTN, KMT2E, ATP7A, SH3PXD2A, LRRC4C, C1QTNF1, PER2, CRKL, PRKCA, ITPKA, CACNB2, SOX6, TLR4, MYOC, RCC2, FPGS, GNPNAT1, PDK2, RGS20, ANXA2, SOS1, MYH9, ADAMTS5, FASTKD5, PRKDC, SNAP25, NMT2, STOX1, SPRR4, TLR7, KLHL21, PPP2R1A, STUB1, PSMA2, RAB5B, PDE10A, GABRA1, ETV4, NEK8, SPAG8, TYRO3, NDE1, IRF4, ZPR1, TNFSF4, IDE, PTGDR2, CAMK2D, GRN, KLF4, GATA5, RAD9B, SSNA1, COPG1, UBE2L3, B4GALT5, THOC6, UQCRC1, DAZ3, L1CAM, KIF18B, IFNA7, PTGFR, BST2, HDAC2, KRT71, WNT2B, TAOK2, CCL8, NDUFS8, EMX1, GALR2, DUSP5, CCDC126, CERCAM, MRPL16, SCIN, AGBL4, GABBR1, RFXANK, SOX17, WNT5A, EFEMP1, FOXJ1, NLRP12, SHANK3, PHB1, ATM, AAAS, CYP2A13, FZD7, CEP83, NR1H3, SACM1L, SLC35D1, IL18R1, TNKS2, CALCRL, KLRK1, MTOR, C1QTNF3, HDGFL3, CDYL, RYR2, ADAM10, FOXF1, MAPK9, RPL28, ROCK2, MEF2D, RPS21, TFPT, SPIDR, ATP6V1G1, RPS27L, RILP, CYCS, UBR3, HSPB1, CCN1, SVBP, SDHB, MAP4K3, NDN, TRIP11, VEGFA, CAPG, CCDC88A, UCP2, SLC39A5, KSR1, CHMP1A, ATF7, ABRAXAS2, HMGCS1, STAG1, RPS3A, ANLN, PRPF19, FGF2, LHX9, NT5C2, EHD4, CDC42, BIRC2, ACVRL1, KCNAB2, LAX1, HOXD9, HDAC8, CEP57, STXBP3, PSMB6, TBC1D24, GLMN, RNF6, COA6, DND1, UTRN, CYTH3, ABCA3, SPATA16, WDTC1, NLGN1, CPEB1, OR14I1, MDGA2, PIBF1, KLB, HCN4, KRT18, OR8D4, TNFRSF11A, KCNJ1, ELAPOR1, ACTG1, LAT, PDGFRA, PDGFRB, WASHC1, KYAT1, APLN, SLC25A6, THPO, MSX2, RAB21, SLC44A3, UCN2, OSER1, MCHR2, NKX2-5, NOL6, KCNJ4, CNIH1, NTRK1, PPP2R5A, ALK, TBCK, RAMP2, TP53BP1, ZMAT3, PDCD6, SCN1B, PLP1, SHANK1, CD226, TPSAB1, CHD7, WASF2, C1RL, NPPC, DHX58, ID1, NCKAP1L, NFE2L1, WDPCP, CIB1, RNF2, WNK2, GFRA1, MC4R, ATP5PB, IGF2R, PNPLA2, RHBDF1, PML, PRKCE, CEMIP, DNM1L, EIF4B, ZC3H8, PLEK, SLMAP, AP3S1, ATP6V1H, PROS1, CACNA2D1, ARL2, PADI4, POLD2, IST1, RASGRF2, SKP2, GABRR2, NES, CLK3, PAX7, HLTF, BEST2, PCK1, LRRK2, LPIN2, RORA, TUBB, CLOCK, KL, FHL1, CENPV, LEP, PKD2, PPP1CA, RTKN, CNR1, SPOCD1, LPIN3, RHOA, LIPG
Column: pone.0200003.s006.txt--Unnamed_383

Genes (434): TACSTD2, AZGP1, CXXC5, RPS8, PDE6H, NRIP1, COX7B, PPP6R3, SLC25A31, OR8B4, ANK3, NTSR1, TCF7L2, CPLX1, HAT1, SPTBN2, EGLN2, MAN1B1, ANG, CLCF1, POU2AF1, MAPK14, CCL5, JTB, SYNE4, MRPL33, NUDT2, CDC25C, ACKR3, PPP1R15A, SEMG2, FERMT2, SLC6A4, IRAK1, HCRTR1, CAVIN3, ZNF366, ITGA4, IFNA5, GLRA2, GPX2, UBXN2B, ELMO1, RPRD1B, RAB21, CIB1, LRRC45, KIR2DL1, TBC1D20, EIF2S3, CNGB3, C1QC, CD55, PRORP, PPP4C, NUDT9, RARG, SH3PXD2B, SMAD2, CRYBA1, ARPC4, NOP58, CASR, NECTIN1, RAB1B, PINK1, ATP6V1G2, MYO1C, HAUS6, ADORA1, COXFA4, POFUT3, LDHC, DPCD, PCDH11X, SREBF2, CEP57, CCL4L2, PTPN23, ADNP, UBE2Z, TXK, DMTN, PYCR1, TNC, SHH, ANXA1, UBE2B, SCN1B, SIX4, ATP6V1C1, PHF8, CLASP2, CPLX2, EP300, RPL39, RPN2, P2RY2, WNT4, RNPEPL1, GLG1, DYNLL1, MED20, MRPL47, TGFBRAP1, RGPD4, CLASP1, TSC1, TAGLN, KERA, BMF, NPRL3, PTK2B, NEK1, UQCRC1, CDH5, ZACN, FOXF1, JDP2, DUSP2, AGTPBP1, A2M, GRM8, ERAP1, CD9, OPRK1, MRPL35, MAP6D1, BAD, CCNH, CALM3, GTF2H3, NSMCE2, HEPACAM, RPL10A, BCL2, TWIST1, CTNNB1, BTK, ACAP2, KDR, TMEM107, SLC26A11, FAS, HNRNPD, RPS16, MT1G, MAP2K1, KCNA2, STXBP3, HEMK2, AK8, AKT3, CDHR2, MLC1, TOM1L1, HRAS, PLAC8, NOD2, ACP3, GOLGA4, NECTIN2, SOX11, CCR4, TTBK2, SLIRP, ULK2, COA1, IL1B, PTPRO, WNK1, ST6GAL2, KITLG, TBL1XR1, TINF2, DNM1L, SPN, SLC7A7, NFIB, PAK1, TMEM64, NOTCH2, SPTA1, ZNF830, FAT2, ATXN1L, TLR7, KLHL17, MYOF, EPHA5, ITGB2, TIMP1, GCNT2, MEF2A, PTPRZ1, RNF115, NKX2-5, CDCA8, HPR, EIF4A3, FRK, ANAPC1, AASDHPPT, ATP13A2, IL17F, SMO, SMYD3, PPP3CC, SET, POLR2K, DUSP6, CYP26B1, AP2B1, ZNF292, CDK11A, GNAI3, KCND2, IL10, COX6B1, RYR1, PTEN, MIB1, ABCF3, CCNB1, TCTN1, DES, CALHM1, PHF1, CBX7, METTL25B, SERPINB3, MTMR7, HDLBP, ABCA1, MRGPRD, GDF5, OR11H1, KLHL1, VPS4A, XDH, IMPACT, NKX2-8, GOLPH3, INO80, TADA3, AREG, ADAM8, NR2F1, HEY2, PPFIA3, MMD2, LAMTOR2, CSF1, CCL1, SLC25A15, FGFBP1, POSTN, ALDH5A1, PPAN, ZFP36L2, CXCL12, MGA, PIK3R1, HCLS1, HYKK, RAB3A, RNASE2, C2CD5, ACTL6A, SLC9A3, ADRB2, NODAL, CADPS, SNX25, PIN1, SDHAF3, HCN4, OR4F21, SLC13A4, GNL1, ETV6, MCMDC2, SERPIND1, TCHP, IP6K2, NNAT, OR6C1, RNF144A, PSMB5, MAP3K7, RHO, ANXA6, ZNF385A, AQP1, SLC11A1, ZCCHC8, RPS27A, PAK2, CRIPTO, IL12B, PKP2, OLFM4, NGDN, SYTL2, DISC1, CTDSP1, VAMP4, TPD52L1, JPH3, LGI4, NDE1, SNAI2, LIN7C, GLI1, PRKDC, ATL1, ADAMTS12, COA3, CELSR2, ACVRL1, TSPAN2, FOXD1, BCL2L2, NOCT, TAF3, EML4, XRN2, MAP4, USP20, TIMM50, PGM2, TNFRSF1B, CTNNA1, NCK2, POMC, C7, PKDREJ, PDGFRA, OR6N1, KIF23, PDX1, FUOM, GLRX2, SLC13A1, S100B, TLN1, OR7E24, DNASE1, SLC25A17, CAPN10, MAP4K3, SLC25A32, ARRB1, TNFRSF10A, SACS, ADAM30, GDF7, FCER1A, FLRT1, MYL3, WASL, VIPR2, ZNF706, LILRB1, DNAJA1, KCNJ15, DLG1, TIAM1, WRNIP1, TNKS, IL1RN, MYOD1, SACK1G, LDB3, HNRNPK, MCOLN1, SIX5, IL15, FER, CELA1, PRR16, SLC6A5, ARHGEF7, TRDN, PRKAG2, MTPN, MAP4K1, ACE2, CUL1, ICOSLG, RPL23A, TAL1, NR2E3, UHMK1, F2R, TRAF2, AR, P2RY11, PRKACG, LSM4, DPM2, TRIM24, EPHA7, PPP1R9B, RB1CC1, MLYCD, S100A14, TMEM38B, HADHA, ESRRA, SCGB1A1, SERINC5, ASPRV1, FRMD7, GUCA1B, PRDX3, PKP3, CCL11, MARK1, HSPA1A, RXFP4, KISS1, ITGB3, TST, MMP14, SUPT3H, CEP83, CCL19, PLEKHF1, ADAM15, SMARCE1, DST, SCX, CTNS
Column: pone.0200003.s006.txt--Unnamed_384

Genes (428): CADM1, AP1S1, UBE2I, SENP2, F3, PLEKHH2, CD207, OPHN1, EIF2B5, GLRB, SLC7A6, MAP3K2, RNASEH2B, BDH2, HSD17B8, GABRB3, ARHGDIG, IL17RC, KISS1R, HNF4A, PCK1, PPP1R9A, PRKRA, MTA1, NKX2-2, ARID5B, KIF2B, PTCD3, TFR2, CLCC1, RC3H1, ATP2A1, P2RY2, KIF20B, RNF40, HMGA1, BAG6, TBC1D7, PRKAR1A, ATIC, PLBD1, CASP5, RGS7, KEAP1, SLC6A12, FBXL19, DCLRE1C, PCSK5, ZFP36, PRKCA, GPS1, CHRNA3, HDAC2, IL2, OR52B6, RAD23B, JMY, TCIRG1, SYT15, RPL36A, BACH1, BFSP1, NAA15, OR8B2, TRADD, IL1A, ACOX2, PIK3C2A, SLFN13, ENPEP, ABCB6, TRIM6, SFRP5, MDM2, LMO4, UBOX5, GSK3B, MAP1S, SLC44A4, NDUFA13, LAT, OR7G3, RDM1, CFL1, RAB20, CCDC39, IFT88, LRRN1, IFT52, ZCCHC12, SNIP1, ELANE, SNAP91, CNPY3, PTPN11, NEDD8, RPS5, COPG2, UBE2J2, YWHAG, UBC, MYDGF, MTOR, CD36, OCA2, DEGS2, LCK, HACD1, CACNA2D4, HCRT, BMP7, ATP5F1C, NUP210, DEFB131A, EPC1, ENSA, NDST1, HCK, ERCC8, DVL2, PLCB1, DEFB134, RNF6, CA7, PLCG1, DNAAF11, CUL3, SEMA7A, SIM2, TNMD, BCKDHB, RPS26, HAMP, NEURL4, TAT, TRPV1, RIPOR2, SPTA1, CSF1R, BBC3, DSCAM, C1QBP, DLL4, E2F1, HDAC7, FOXH1, APOBEC3A, TRIB3, CDK9, RNF10, CDK6, KAT7, ID1, GABRA3, HHEX, BARX1, CTTN, CPQ, MERTK, CEPT1, GDF5, OTUB1, FAM89B, MYH7, SGK1, PPID, GPC4, JHY, TAF4B, XCL1, SOD1, PFKFB2, PPP1R15A, OR10T2, SYT17, INHA, MMP24, XRN1, PCDHGB6, CAPS, OR5B3, SOX4, SESN2, MAPK9, NR1D1, HAUS7, CHRNB1, ATP1B1, MSTN, FMN2, FGD2, PPP1R12A, SIAH1, ABCD1, EPHB1, SMAD4, KCNA2, TBC1D20, KCNK7, HMGCS1, CDC23, FOXC2, RUFY3, HLA-C, PIGO, PIGM, CCL21, TUBB1, CREB3L1, IGLL5, WNT7A, RPS8, MYH10, MICU1, KLHL21, TSPAN32, PSMD1, KBTBD7, SYNRG, UHRF1, SLC25A22, HDAC4, TGFB1I1, CD27, HCRTR2, ZNF622, MAPK11, ZNF280C, DACT1, DDI2, UMOD, CARMIL1, TOMM40, MAFK, LPAR4, SNX2, MAP2K2, PRUNE2, TGFB2, GCLC, SCOC, TNFSF9, STX1B, NR1I3, NDN, TAF1, M6PR, PAX8, NPC1, TNFRSF11A, NDUFV3, KCNJ2, METTL3, PLA2G2F, FLT3, CTNNA1, ANO8, SLC9A5, SLC25A40, NT5C1B, PDE3A, PPP1R10, DCP1A, PDGFRB, ARX, BMPR1B, ADAD1, BPTF, DAG1, TBL3, BAD, MMP1, WASF1, RABAC1, DNAAF4, RPS3, MAPK7, RPF1, SLC22A3, NPC1L1, CASP7, EDNRA, HMGB2, CNOT9, GAS2L1, MYO10, KRTAP22-1, ADM, ZC3HAV1, ASIC4, MYO16, ERN1, SERPINB4, HBEGF, SLC27A1, TOMM5, MPDZ, FLG2, TNKS, HIP1, GALR2, WDFY2, COX11, AVPR1A, ANO3, FAM133B, POU2F2, FUS, CABLES1, FAM169A, OR2A42, FGA, FGR, ADGRB3, DYNC1I1, PDE7A, SYTL3, INHBA, USP46, AEBP1, DRD2, SIRT4, GDAP2, FERD3L, NRBF2, PSMD8, ABCG2, SHH, CCND1, SPATA31E1, SEMA3E, KLK10, PLA2G1B, AKT1, VAMP1, VPS4A, PACSIN2, NOX4, HAS2, FNTA, MYF5, SLC38A2, SLC37A2, FSCN2, PRELP, AP3D1, PSME3, SRC, ACTR2, KIAA1586, C5AR1, CNTNAP2, MAP3K7, CARNMT1, GAD2, UBE3C, ADD2, NR2C2, CYP1B1, DACT3, HEYL, SKI, KIF11, ROS1, SDC4, CHIA, BARHL2, FCSK, ITGB1, SPARC, CD226, KIF12, SFRP1, GNB2, APOE, CDKN2B, OR8K5, IL7, GCSH, RNASE7, DSTYK, TFPI, SETD7, CFLAR, CHID1, RPS6KA6, LDB1, NOS2, IFI16, USF1, SF3B4, SNAI1, RBX1, AK2, OR2G6, HLA-A, CDKN1A, SKIC8, ANTXR1, IMPG1, SLCO1B3, RAB7A, SS18L1, S100A8, KIR2DL2, PEX16, RAD1, MCTP1, AIDA, PPFIA2, CLK3, CCAR2, GUCY1B1, ALKBH1, GIP, JMJD1C, SV2B, GOT1, ALDH1A3, SYK, H1-2, TAS2R5, TRIM32, HPN, SLC22A16, SLC36A2, OR1D2, UPF3B
Column: pone.0200003.s006.txt--Unnamed_385

Genes (433): CYP26B1, RGS22, EPHA2, CDC34, WNT11, CACNA2D2, SAV1, PITRM1, ERCC6, RNF19B, TMTC2, BLOC1S4, SUN5, MRPL39, COCH, AURKB, SLC18A3, SDCBP2, SERPINF2, FOXN3, PDHB, PTCH1, TLN1, PSMF1, SMCP, KCNE5, NRXN3, CASP9, SPAG17, HNRNPA0, RABGEF1, STRA6, WNT7A, EYA2, CDC23, PSRC1, SLC26A6, BACE1, STX19, SLC17A5, WWC1, ITSN1, NDST1, GAL3ST1, TFAP4, IL12B, APOA2, COX8A, BMAL1, DFFB, CD70, CACNG7, STAR, GPER1, TSPO, TSPAN32, UBR5, EGFR, TCF12, SLC34A3, RAC3, P2RX4, CCR6, CHCHD5, ANOS1, PTPN23, ITPK1, TTR, EGR1, SLC26A11, HAND2, SIGLEC7, CAV3, SESN2, CYLD, ROBO2, OR2D2, ZNF689, SPRY2, HTR2A, SYK, CDK18, RAPGEF1, POU4F2, RUFY3, RPS6KB1, RASA1, XBP1, ZP3, ERCC3, AQP1, DEPTOR, CMKLR1, AKAP5, IFNB1, HCFC1, PRKAR1A, IL1RN, PMP22, CALM1, IL17A, IL11RA, ARL4C, MATN2, EPOR, DAGLB, CD27, CYBA, SLC6A7, GNAO1, FBXL7, XPO1, SHPK, CCBE1, CEMIP, OR10A2, RAB38, PLCG2, PRPF19, RACK1, ADGRE2, UCHL1, POP4, SRC, H2AC19, ADORA2B, BMP5, RBFOX2, AP1B1, PSD3, GDI1, VPS28, INS, NCF1, BCL11B, IL2, SCARF1, DRD2, MYO18B, S1PR4, INSR, AIM2, CHD7, RBMX2, NTF3, STAT5B, ATF5, MYOCD, PNPLA8, BRINP3, SRGAP2C, CEBPB, CYSLTR2, PAM16, PPA1, GUCA1B, REL, CFD, DIAPH1, RNF10, RPS6KA1, NLRP3, CALCRL, HDAC5, NRK, DUS4L, LRP8, FGFR1OP2, HES7, GAPDH, OR4C15, GLI1, AGO4, WNK3, KIR2DL3, NEDD4L, XRCC4, PCSK5, TREM2, CAPN3, SDC3, TGFB1, MDM4, OR52I2, SLC6A20, B4GALNT1, SCG5, CYP24A1, CLU, RAB8B, POR, MYLK, ZNF514, RNF14, GRID2, LBX1, GSTO1, NOS1, RAB17, LCA5, PA2G4, DBH, MAP2K2, GSTP1, TMOD3, SLC26A1, INHBA, ADRB2, SUCLG2, PMAIP1, ACTL6A, CENPP, TAB1, HLA-DRB4, CAMP, GOT1, DPF2, SETX, PITPNC1, SLC2A11, CCL4L2, SRF, NARS2, TADA3, DCHS1, HMGA1, ULK2, EPPIN, MBIP, SLC27A2, CXXC1, SLC29A1, NONO, SLC1A3, PDE3A, PHOX2B, SRSF9, OR6K3, NEK11, TNFRSF21, RPL41, H4C8, MMP13, ASPH, CHMP6, CCN2, SHOC2, CST9L, ROBO1, ATP6V1G3, GSPT1, THRB, RPRD1B, FKBP6, CHRNA7, KATNB1, CCL5, ULBP1, PPIB, HOXA1, ZNF207, TRIM21, PECR, AATF, ENG, KRTAP11-1, EDNRA, BIRC5, KAT2A, HSF4, TERF2IP, JADE2, PPM1A, CLIC5, CDH2, ADIPOQ, ADCYAP1, GCNT2, CPT1B, HOXA11, ALDOA, CATSPER4, MGST2, KLB, SLC22A31, XRCC5, SMC5, PEX12, ISY1, SPAG6, MTMR8, FCER1A, TULP4, MAP3K8, CEP83, CD36, LRRTM2, CCL2, PRDX5, FRMD6, DNAJC10, HDAC2, CCL26, INHA, RAB7A, GRIA3, USP33, RBX1, TTLL7, DENND4C, HECTD4, KCNC2, LRRK2, RAMP1, DPH5, C5AR1, ADGRV1, EFEMP1, AJUBA, ADAM9, SCARB1, ADRM1, CHAT, ADGRL3, CHPT1, ZFYVE16, MOCS3, NFKBID, TMED9, RETNLB, LPCAT1, TGFB2, PFDN5, STXBP3, MEF2A, TESMIN, FOXF1, NUP54, HERPUD1, DHRS4L2, NCOR1, ENPP2, ADCY1, TRIM22, RNF224, CSF3, RHCG, VTA1, PSEN1, FLNC, TBX15, LYPLAL1, LAMC3, AVPI1, ARFGAP3, E2F4, RIPK2, KCNJ11, ATG4A, PIWIL1, PLAU, MAPK8IP1, ACO1, OR6K6, EIF4G1, NDUFA12, OPRK1, ZNF675, RDX, MKNK1, BCL3, PSMD1, ADGRE3, KEAP1, MKKS, PCNA, ITGA5, ME1, SLC13A2, ACTB, GJA5, PSME3, IFT27, PAK3, RPL3, DOCK1, PDGFRB, RTN4RL2, NDFIP2, WDTC1, MAPK3, RGCC, HNF1B, PRKAA1, ATP12A, LRRC4, ANXA5, WNT2, DPP10, INSL3, RPL8, LCP2, MRPL45, CDC16, HAUS4, MSX2, PRRX1, PLXND1, NOCT, PPP1R9B, MRPS18C, PLCB1, KAT5, HK3, CBLB, HOXC8, DNAJA3, DHX8, CBLL1, CREB1, GPLD1, MDFI, KCNK12, ISL1, FOXE3, WNK1, VDAC1, MTSS1, PXK, MIP, APOH, DBNL, USP34
Column: pone.0200003.s006.txt--Unnamed_386

Genes (437): CD1E, OXTR, MYO1C, SHANK1, ATP5MC1, RAB3GAP1, ACTR1A, RYR2, ADAR, CPEB1, SLC22A2, KIR2DL4, SPRED1, OR2M3, ANTXR1, RAD51, KLHL33, INTS11, CEP290, SMO, IFT54, C3, SOD1, MPV17L2, SLC34A2, DCT, HSPA5, TSG101, ELOVL7, ERBB4, STRN4, DHDDS, BATF, RXRA, CPLX3, OLFM4, PNPO, ADAM8, STIM1, NEUROD1, WDR83, RAPGEF3, LRRC4C, HLA-DQA1, MUL1, MTA2, PIAS3, CSGALNACT2, ACTL6A, RAB26, NCKAP1L, BTG3, NCKIPSD, FLRT3, HTR3A, CABYR, ALDH1A2, FBXO7, CYB561A3, RSPH9, UBAP1, CCNA2, CDC14A, GSTO2, TNFSF15, P2RY2, ADORA1, NDUFA5, ARF6, POLR2D, KCNJ18, NR5A1, FGF22, VMA21, USH1G, LYN, BMP6, RUNX2, MTG2, IFI6, TRERF1, SCN1B, FOXF2, CSF3R, ARPC2, DCAF1, EREG, CHRNA9, KCNIP2, MRPL15, IGFBP5, NDRG2, EID2, ZAP70, MAOB, GPR52, RFTN1, DMBX1, THOC1, STAMBP, CBX5, GCNT4, PITX2, SETD4, HDGFL3, RPS14, OR6Y1, PAWR, SHKBP1, HSD17B10, GPR65, CACYBP, TRIM39, RPTOR, GPSM3, CREB3L1, CFTR, KBTBD11, RFX1, NOL9, KIRREL1, HMGB2, IFITM2, CEP68, PCF11, ZNF738, TUBB2A, TLR4, PTBP3, IFT52, SNRNP48, ELANE, CDC7, PLXNC1, DNAJB14, TAAR6, POLR2B, NPHS2, ACTR8, OR6V1, CNOT7, SLC25A13, UPF3A, MTA1, IKBKB, TFAM, FGR, ATP6V1G3, WNK3, NSMCE4A, VANGL2, FES, STAC, TIMP2, SLC5A5, TPM1, FGFR1, BARHL2, MSGN1, CHD1L, SERPING1, HIP1, CXCL6, CD46, TRAF3, FYN, UGT3A2, SPRR1A, FOXP3, CLP1, CPTP, NEK11, UCN, NFKBID, CTBP1, GATA4, POU5F1, SYT16, RARA, CALM3, ZIC2, JAGN1, ANAPC2, PHETA1, TXNDC16, ERGIC1, SLC7A7, RND3, JUP, FRS2, PDGFRB, AMIGO1, RLIM, AVPR2, LILRB3, WT1, RPL36AL, MXD3, MEGF11, BIN1, AATF, HMGCR, SDCBP, DHFR2, SIAH1, NCOR2, TTLL3, THEM4, TMF1, SPDL1, CDC42, MAP3K9, KCNE4, DIS3L, MAGI3, CDKN2B, DNAAF19, PDE4B, KDM5D, GBA1, DIAPH1, ARPC4, H4C4, CENPV, DAB2IP, UBE2I, UBE2G2, PINK1, ADD3, DGUOK, RBP4, RAB17, UBA2, IFIT3, ATP8A1, BAG4, SOX15, KCNH3, NEFL, CALCA, FAM20B, STX3, ZDHHC13, SMN1, DAD1, PTEN, DNM1, MRPL32, MAPK14, TGFB1, NPPB, FGFR2, UNG, BCL2L1, CCNT2, MYH8, TNXB, TRIM8, RELN, MCEE, CLK3, CAMK1D, ACP5, RAC1, CARM1, PPFIA1, SFRP4, TNIP1, SGSM3, MALSU1, MEN1, TGFBR1, SOS1, COX5B, RC3H1, SLC26A2, DPEP3, FOLR1, ATL1, UGT1A3, GADD45B, NFRKB, ARIH2, PKN1, HIVEP2, IKZF2, GPC3, FAS, ALB, CCL1, KAT5, TNFRSF13B, ITPKC, ACOX2, GSK3B, ITGA9, PDGFRA, RPL3, PHEX, JAG1, CDYL, CUTC, SPATA31C2, SLCO4A1, TMEM100, SLC35B2, METTL17, ITGA2B, SCARA3, TIPIN, CRABP2, BPTF, DUSP14, PDIA3, OPRL1, CCL18, PRKAA1, SIPA1L1, SCN4B, ATP6V0D1, PSME3, NUMBL, KIF5A, ADCYAP1, CADPS2, RNF2, MUC1, SHC2, SELENOP, PIK3CD, NKX6-3, GFI1, ARFIP2, SKIL, SETDB2, ATP5ME, EQTN, DLL4, BLOC1S2, COL18A1, OR5K4, RPS6KB1, CYP7B1, GPHN, ANXA5, ITGA6, TSC2, ASB14, P3H2, TNFRSF10C, UBE2A, WNT2B, SLC11A2, NHLH2, GP5, ZNF830, E2F8, TRIM21, OR6C2, SH2D1A, SEC63, PSMD10, PKD2L1, PICK1, XBP1, FIS1, IMPACT, PRPSAP2, BGLAP, GRHL2, NDFIP1, RAB11FIP4, ITPR1, LTC4S, ATP8B1, MAP2K1, LRRC17, PSMC6, WDR36, PEBP1, CRYBB2, PTBP2, SH3RF2, PDK1, CYB5R1, ABLIM3, FAM13B, ABCA5, BAX, PTGDR, RPS4Y1, FAM50A, VIPR2, TBX20, POU4F1, CDC34, NR2C1, CD38, GRB7, TOR1AIP2, HSPH1, MMP13, CNTN2, UBB, RNF43, IGF2BP1, C1QL4, RPS6KA1, ATP8B2, TPD52L1, MACROH2A1, MEAF6, PEX1, STK11, ADAM10, RAD21L1, F2RL3, TIGAR, SLC6A3, HLA-DMB, SLC24A5, HOXD10, AXL, PSAP, SEMA4G, TP53, C8A, POLR2A, TMEM176B, CDH2, CCL19, MEGF8, CCM2, ZP2, TRIM58, KIF5C, ATAD1
Column: pone.0200003.s006.txt--Unnamed_387

Genes (427): CACNB1, SPTA1, CTNNBIP1, EIF4A1, SRSF3, SPTBN5, SERPINE2, POU4F1, MTG1, THBS4, NRXN3, RAB4A, TXNIP, CASP5, KLF16, LTBP1, FOXO1, SEMA7A, DCP1B, EED, FADD, RORC, FBXO40, SEMA3E, NAGK, ADPGK, KIAA0753, ATP7B, PEX3, JPH2, AURKC, HDAC3, RFWD3, GGCX, RIN1, TRIM32, SLC35B2, GNAI1, PIP5K1A, APEX1, ADCY7, TRAF6, COBL, RPH3AL, ATP6V0A2, SARS2, SYK, DAGLB, HM13, NPR3, TGS1, ATP5F1A, ACE2, NLRP5, PRDM14, PTP4A3, ZNF296, HAND1, KYNU, CD38, OR6C4, PSMD9, APBB2, RABGAP1, CHI3L1, GABARAPL1, ATP6V1D, RBMS3, SYT3, POLR3C, DERL2, MT3, BTK, PML, EXT1, PKD2L1, VAV3, PDLIM2, RPTOR, HVCN1, TSLP, TIPE2, LILRB1, C1QL1, ROBO2, TNIK, LEO1, PRAMEF4, HSD3B7, CUL3, DROSHA, TNFRSF4, BIRC6, CAB39, UNC5D, AXIN1, CLTB, PYGO2, GPR37, GGTLC1, GPR83, GTF2A1L, NPVF, MDK, UQCC2, H4C11, DLL1, NTNG2, LRP5, RBMXL1, SPEN, OXTR, NRP1, GRIK3, IL4I1, HFE, EIF6, HRAS, GLS2, DUSP3, CPEB3, SLF2, APP, ERBB2, ADH7, ZDHHC12, NSUN2, C4B, PADI2, SIPA1L1, SLC11A1, FSTL3, GPHRB, OAT, NDFIP2, MAP4K2, ACAN, SIN3A, CAPZA1, NKX3-1, RHOBTB2, MRPL42, MMP13, RHAG, KIR2DS1, NOA1, CCR1, CDC16, PSMB4, ARPC4, PSMC3, TRIM6, IL13, E4F1, FYN, RBM17, SLC25A1, RPS3, DLG4, MKRN2, SLC12A4, CD2, PPCS, SP140, LANCL2, LHX1, SCRIB, NDUFB8, SATB1, MOAP1, KCNJ4, PSMD4, KATNA1, HSF1, TRIP10, TLE6, ALDH1A2, CRYL1, KCNE5, OR2AT4, ZHX3, HIPK1, SYT4, CYFIP1, BAIAP3, BTBD9, CPB2, IL6, FLT1, SIRT2, PIAS4, HDAC6, CYC1, NTF4, CHRNA6, INO80B, DCC, EPO, FGFR1, BRSK2, NR1H2, ADAM21, NADK, TINAG, XIRP1, FOXC1, EGR1, OGT, CADM1, MLXIPL, SLC25A45, SYNE3, WFDC6, ELMOD2, ICAM1, SLC25A51, CREBBP, SPTBN1, SGK1, RPLP0, RHOC, TRIM27, CBLL1, DUSP16, LHX8, CNIH2, YWHAH, F3, STK17A, SLC45A3, POLR3G, RPAIN, SEMA3C, ACTR10, EREG, LEPROT, CST5, BMF, TRIM45, PAFAH1B1, MAP2K5, OR6C3, PLCG1, MYRIP, TUSC2, CAV3, TBX15, INPPL1, SH3BP4, HYAL2, LRRC49, CCAR2, STAMBP, KCNH1, IFITM2, HMGA2, CCNA1, TSLIG3B, MSX1, CLPS, REN, E2F4, CBL, MAPKAPK5, GCG, CDKN2A, USP22, GRIN2C, INS, FGD2, GALNT1, NCS1, GC, PDK3, CREM, DECR1, ETV3, CDC42SE1, SLC6A1, RBFOX2, DTYMK, TAF7L, APBB1IP, PSMD13, ATG4D, NGFR, LDLR, DUSP9, ATP12A, SLC16A3, FGF1, NOP58, IGF2, MCAT, PHKA2, CAV1, LMOD3, CALY, MX1, NUTF2, SOCS5, IRAK4, GNG2, ADORA2B, HAUS7, CD36, RAB27A, ROBO1, SH2D3C, GABRB1, CREB3L1, FGG, TMSB4X, XRCC2, S1PR1, PTK6, PCK2, IGFBP5, NFKBIL1, LIF, OR56B2, ARHGEF2, ULK4, DNAAF19, FOXN3, USPL1, BYSL, SLC7A10, STKLD1, FOXK1, GDNF, C1QA, DBNDD2, CDKN1B, KIT, MTNR1A, SYT5, HES5, SPTLC1, RS1, WNT9B, FIGLA, SMARCE1, IRAK1, FER, PRKAR1B, FAM20C, CHRD, NME2, TNFRSF18, F2RL3, OR10AD1, KCNJ11, VAMP7, KCTD10, SRC, PIGQ, USP10, ZDHHC13, RNF175, RGS20, IKBKB, TBXAS1, ADAM15, TIMP4, PTPRM, CEACAM1, SPAG9, TAB3, OR1L3, GPC1, NUDT15, IFT54, AGER, KLF13, SLC8A2, SIX3, JUP, RPLP2, TXNDC17, ITPKB, ZNF638, OSBPL3, TM7SF2, ANAPC16, TIMM10, ABCC6, TRPC7, PCSK2, PRKAG2, BCAS4, ANXA6, KCNJ1, STX1A, ST3GAL3, SRP9, MAPRE1, ATP11C, KCNIP3, CDC34, PRKCB, TMEM59, MARS2, GALR3, HSPA1B, CLSTN2, TSPO, PFN1, CHRNB4, PRDX4, SRF, CGRRF1, AGRN, NME5, NTM, NR1H3, ATP6V0E1, FRS2, CACNA1A, MAU2, DYNC1LI1, RAF1, SLIRP, CCR7, TRIM71, H2AC25, PDCD6
Column: pone.0200003.s006.txt--Unnamed_388

Genes (429): MPPE1, ACACA, JAG1, ANKRD27, GTF2H3, ACSL1, PPM1K, SIGLEC1, SCAF11, SIRT7, SMARCA4, RCL1, PTGER3, CALCA, CAB39, FGF7, GCK, KIT, CTSS, ANXA1, GOLPH3, TIAM1, RPL22, CXCL1, SPTAN1, IRAK3, CDC23, FGF21, F2R, PIGF, CCL14, CENPE, PCNA, CNOT1, MMP21, ADD1, PRKAA1, PITX2, OR4F15, H1-2, CALU, PLCB1, FBXO45, HLA-C, MDFIC, NODAL, SLC6A5, CCNB1, ATP5MGL, SGK3, CLNK, CFTR, LPIN1, RNF19A, CNGB3, GOSR2, UGT8, ADAM2, ACTC1, DNAJC19, RUFY3, SPIDR, ORAI1, HNRNPK, MRPL52, IGF1, CYB5D2, ADAM8, CBLB, FFAR1, NCAPG, MTMR2, AADAT, GPR61, MAS1, RAB15, OR8U8, TRIM71, CLCN3, C2CD3, RBPJ, TP53, CDC73, SFRP1, MAGT1, TTC9, RAF1, SLC35B1, ASTN1, PTAFR, LGALS9, AKAP1, CCL19, MRPS2, MAP3K7, CORO1C, GJB6, ETV4, FGR, TRDN, NKX2-2, CHRNA7, LARS1, JCHAIN, MAP3K3, MEIOB, PEX13, HIF3A, CUBN, ENPP1, TUBB4B, FAM107A, MRPL1, UBA7, INPP5K, TBC1D30, CNOT2, CALCR, MAGOHB, SPACA3, CEBPG, SIX1, IQGAP1, ANAPC2, CD55, BCL2L2, RASGRF2, PON2, IZUMO1R, PPAT, MRPS24, ATP5MF, POLR2F, APH1A, CLIC5, GSTA4, NDUFB6, SPTBN1, ALDH4A1, HHEX, UGT1A4, SLC7A10, HFE, NIPSNAP2, SLC19A1, TOMM22, PDGFA, GRIN2D, PAQR7, MYLK3, VAMP2, BACE1, TUBB1, HSD17B2, TXK, APOE, LONP2, JAGN1, MYH7, MED17, FAM20B, BICDL1, CDK5RAP1, TRIB2, NKAP, PLD2, HAX1, PDPN, POU3F2, PCSK4, CHEK2, ADORA3, PDGFB, NDUFS5, RIMBP2, TMEM106B, PHF8, ELP3, HRH1, SCN1A, DOC2A, SRSF2, SLC24A4, NEURL1, SLC9A6, KLHL7, PSRC1, ARL4D, RPS28, OTUD7A, LDHA, KLRC2, ACER2, GPR119, CXCR4, CASP3, CALCB, C1QBP, ATP2B2, KIF5A, COPB2, H4C9, COL4A1, PTPRN2, LECT2, HSPA8, SLC22A8, SLC5A8, BMP10, TRIM67, MERTK, ZFYVE1, AMPD2, CCR1, EVA1A, VPS52, ARHGEF2, PTPN11, SSR3, COL5A1, PDCD6IP, DCTN1, SOX7, RPL3, DPYSL2, PTPRG, EZH2, MYO5A, ISG15, ARHGEF3, TBC1D10C, RAB5A, STBD1, TNFSF10, MYRIP, SMPD3, ARG2, SLCO1B1, NOS2, NPHP3, LRFN5, PTPN5, SPIRE2, LOXL2, KLF15, CISH, CLDN5, CBX2, SYTL3, ABCA12, CEBPA, SLC39A12, GIP, LMTK3, SYNGAP1, GEMIN4, ARL8A, SERPINB11, HTR2A, GIMAP6, ANXA3, UGT1A6, GRB7, ATP6V0D1, NUCLEOLIN, RARG, SPRED1, TFAP2B, REC114, JUNB, PPP2R3B, TBX4, TLR6, ARHGAP35, CSNK1G2, PTK2B, NR6A1, OR6B1, RCC2, TBC1D14, GDF6, CABP4, PSMD11, PUS1, FXN, FGF4, SNX27, RFWD3, CACNA2D1, TBPL1, ADAMTS7, NCOA2, SMPD1, POLL, FGFR3, APC, DAPL1, VCAM1, H4C3, POMC, ZEB2, DYNC1I1, CDC20, B2M, AP3B1, KCNA5, PIM3, PABPC1L, NDFIP1, HYAL2, GABRR1, TAC4, SP3, EEF2, CD72, ACTN3, PHOX2B, S100A6, RP1, RRN3, AFG3L2, ELMO2, ATXN3, ADAMTS2, ATP6V1C1, CTNNBIP1, CORO1A, CX3CL1, GRIA2, CBFA2T2, ROBO2, TRPM2, ITGA7, TRIM9, PTPN22, CLK2, RUBCN, MYO6, ARHGEF6, CYP1B1, CDH15, PRKAG3, CEP290, RND2, GAR1, TNFRSF1A, MVK, PEAK1, ILK, TRIM38, BAK1, NHERF1, ATP8A2, MSN, FKBP4, IFNA8, SLC34A1, SYK, DVL1, AP4E1, OAS2, MTA2, IGFBP3, SPIN4, JADE1, DHRS4, PIGU, AMIGO3, COLQ, UBE2C, RPS6KL1, CYP39A1, ATOX1, C5AR1, COX15, STK4, SART3, SRP14, SLCO4C1, CXCR5, CNP, ARNT, DDX3Y, TENM1, NPFF, TGFB1, PAWR, ABRAXAS2, CNTF, SEMA6C, PCOLCE, GOPC, UBE2D1, FOXC2, FGB, OR5C1, GPD1L, VLDLR, MOB2, PROCR, SERPINA5, BANF1, RNF135, ESRRA, KIR2DS2, PHF20, NFASC, BRD2, SIRT2, OR8S1, SHROOM1, SAFB, HRH2, PIP5K1C, ENDOG, NCK2, PGR, ZMYND10, HMGCS1, CBX8, DDX19A, PSME1, OR6T1, RPLP1, ELOC, RAB33A, CCR7, PMAIP1, TAOK3
Column: pone.0200003.s006.txt--Unnamed_389

Genes (426): KIR3DL1, BMP6, TRHDE, SNIP1, TXNDC8, NR2E3, APOA1, PHPT1, ARHGEF2, PTGS2, PAH, MTMR6, MAST1, AKT2, HYAL2, MYBL2, MIB1, PSME3, ASPH, CDKL5, NKX6-1, NT5C3A, UTS2, ANAPC10, COLQ, ACTR3, FBXW8, SIRPB1, ALOX5, ERLIN2, CRELD2, UBA2, WNT3A, LEPR, ZNF174, MTDH, TNC, TUBA4B, HOOK3, DDX3X, SEC24A, SLC28A2, TRPC3, TRAF3, PRSS57, SYT16, PRAMEF7, RPS5, PPP3CC, MOS, ABCC8, PNPLA3, CCK, LEPROT, EGLN3, ITGA8, OR4C46, SEMA6C, YTHDC2, USP6NL, MEA1, GRID2IP, CYP3A4, PAK4, TIMP3, GPX8, TUBGCP2, TAS2R3, PKN2, DIS3, OR4K15, TNFSF18, CPNE6, IFT172, H1-8, LAMA5, DIMT1, ACAD9, C1QTNF1, CORO1B, KPNA1, PDGFB, DENND1B, ISG20, OR5J2, GPD1L, ZNF551, DHX36, ID2, CPNE7, RAB5A, EIF4A3, RPS27A, SEMA6A, TUFT1, HK1, SHANK3, CCND2, ICAM1, RAPSN, SEMA3C, PGS1, L1CAM, EZR, KCNA5, NDRG2, KCNAB1, C2CD5, PCP4, ALK, CTSG, SLC26A6, PPP5C, CXCL6, SCLT1, MAEL, PSRC1, PLK3, GALNT11, ALDH1A2, IFT70A, POLR3B, BRD4, C5, AKAP12, MOAP1, KCNQ5, STX5, JUNB, PCDHGA10, FARP2, UBR2, KIT, USP13, FTMT, PNPLA8, LNPK, GLMP, VDAC1, RFX3, GPR135, CALM1, MLH1, ATP6V1H, MAD2L2, ADAMTS13, VEZF1, SSB, KCNK15, HADHB, MAP1B, CORO1A, NKX3-1, SLC27A5, WASL, TIPARP, PAFAH1B1, AP1G1, ARFGEF3, HACD3, OCA2, ELMOD1, SYNGR2, OSBPL7, GATD1, ING5, MAGEA2B, IP6K1, EFHD2, NCAN, SERPINA10, MED4, CREB1, RPL5, NME9, GNA11, SEMA3E, CA2, RAD51C, RHOB, WDR44, EIF3D, TP73, MATK, HLA-DRB4, STAT6, ZNRF2, AP1M1, MEIS1, PLN, TRIM21, A2M, SIRT6, SF3A2, PSMB11, HNRNPAB, LMOD1, CHRND, NDUFA2, LEF1, H3C13, KCNE5, SEMA3A, ZIC3, HLA-DQA2, AVPI1, BICD1, PTCH2, SPPL2B, VAV1, EFNA5, KCNA10, ANKRD1, PFKL, NOG, MICAL2, HTR2A, DEPTOR, TRIM9, SEC24B, DNAJA1, TRIM37, PRDM16, TRAF2, MAP2K5, RAB14, WNT5A, BMP3, USP9Y, SLC5A1, RARA, ATP2A2, KIF5C, PSAPL1, ANO3, CDK15, NPHS1, BNIP3, TEFM, SPINT1, COPA, CTSE, TRIM32, SFRP2, RSL24D1, FGF13, EHD4, TFRC, LONP2, ADAMTS7, NKX6-2, RPE65, RAB22A, PDCD11, TRAF5, BMP7, MIEF2, SGTA, PKMYT1, HUWE1, CRIPTO, RXRB, BRSK2, MECP2, GNA13, H1-10, S100A1, SPEF2, RAB8B, JUP, GGT1, GPSM2, XDH, CDH22, PREX1, SCN3B, MFF, SEMA6D, TNFSF9, IL23A, HRH2, CLASP2, CAMKK1, HDAC6, RAB36, PTPN6, SLAMF1, CCL23, SETD2, THBS4, CSK, DLX5, CBX7, PNMA3, ARPC3, WRNIP1, MICALL2, LEMD2, HRK, PLXDC1, CYC1, APOBEC1, FSTL1, AXIN2, LATS2, MYO1C, LIG3, MRPS22, LRRC4C, S100A6, NDUFS2, ACAD10, OR6S1, PIK3C3, BIRC2, ELAPOR1, GALNT2, DIAPH2, SCAF11, MRGPRD, SURF1, PRAMEF10, ACTN2, CD6, QRFPR, SRY, HLA-DRB5, TMOD3, TAP1, ADORA1, DCLRE1C, AP1S3, SLC17A2, CCN6, LRP4, DUSP9, POF1B, THEM4, RNF7, HHAT, CSNK1D, HAND2, HPN, MRPL14, PHB2, LGALS3, SLC36A4, MTOR, TRAF4, SLC18A2, SYNE1, CD274, MARK1, ARHGEF5, PHYHD1, SNX9, GHSR, MIOS, PITX2, TYMS, FPGT, OR10W1, SF1, APOE, KLF6, UBC, NCAM1, BLNK, FDX2, NAGLU, STIL, CNOT1, PRKAB1, RAB35, CYTH3, STOML2, OR1S2, CSF1R, SELENON, KIF27, TOP2B, ABI3, PLK4, DLG1, ADGRV1, CDH2, ULK1, FABP6, RPL4, IL1RAPL1, FCN2, HNRNPU, TGFB2, MKI67, SRPK1, PAX2, FOXA2, MINK1, NABP2, CTNNBIP1, NUBP1, IL22RA1, HOXA5, DDIT3, RPH3A, HERC5, NFATC1, INF2, STX1B, RET, MRPS16, ITGA2, IL6R, SNRPD3, TCAP, TBC1D22A, SRP19, RNF38, NRP1, APOC1, ABCC4, CRP, F8, NHERF1, SLC11A1, FOXL2
Column: pone.0200003.s006.txt--Unnamed_390

Genes (432): MTOR, CASS4, CPTP, FNBP1L, CSPG5, TFAP2B, ITLN1, PTX3, CYP2E1, ASH1L, MAPK10, SCARB1, GTSE1, BAIAP2L1, SPATA24, CCL3, UST, TREML1, MADCAM1, WDPCP, AK3, TBC1D25, PIK3R6, CUL2, RBM25, PHF19, FIG4, PSMD3, SMPD3, HYAL2, SGSM3, HEXB, BLOC1S5, CHI3L1, CHRNA2, PDCD11, ATP6V0E2, TIMM10, MLLT10, RGS9BP, CECR2, USP5, VAC14, BBS1, ADSS1, INSR, RAB31, ANXA1, OR4F16, REST, CNTRL, MYH10, CH25H, DNAJC17, CFAP74, GPER1, ITSN2, FGR, CARM1, RGS14, UBE2A, ATP2C1, IFITM1, RC3H2, BLOC1S6, PNRC2, KLF6, GRK7, LRP8, SIN3A, HCN1, SLC9A1, SUCLA2, WFDC1, EPHA4, NCK1, ANXA5, SEMA4F, WAC, CALM1, STK11, MTF2, KIR3DL2, BCL2, TMEM126B, ABL1, SERBP1, PRKAR1A, VIL1, MYBPH, S100A8, NKX2-3, NOTCH1, OR14A2, RPS6, MID1, RPS7, POU5F1, TWF2, GPR83, COL4A4, TNFRSF19, ATP6V0C, HHEX, JAM3, BCL10, COL3A1, YWHAG, RIMS2, NLRP1, CYSLTR1, TMPRSS3, NARS1, HSPD1, LOXHD1, EXO1, FGF16, ZP3, ADIPOR2, KIAA0319, GHSR, TRPM8, TPBG, RPS2, VSX1, USP17L2, KRT77, PLA2G15, PPP1R17, FBXL15, RAPH1, STXBP5L, TMEM38A, EDN1, TBX21, F11R, SLC25A11, ARFIP2, ZNF322, KLF7, RGS8, SLC22A1, F2RL1, PBK, HSPA1A, FZD2, BNIP3, EHMT2, SRPX, DLX2, RARB, HTR1A, SERPINA11, IQGAP1, GHRL, MAP10, BAK1, P2RX3, TBC1D9B, KEAP1, SLC16A1, OR2AE1, METAP1, STYX, DIO1, ENAH, NKX6-2, FGFR4, ASCL1, CXCL3, SRSF12, FAAH2, VAX1, HES1, H1-7, CLMN, PM20D1, KCNH5, ANGPT1, GJA1, GCGR, SULT1E1, OMP, MPHOSPH9, CYP4F3, SRGAP2C, SRP54, POU3F2, HJV, PRSS8, APOBEC1, SIX3, MSTN, IFT54, RPS15A, IKBKB, XPR1, KCNK13, NUDT16, TPP2, GOLPH3, DLX5, TEAD4, PACSIN2, CNOT9, CSK, P2RX4, NOTCH3, TMED2, RGS19, SENP6, CCR2, NEFH, VEGFC, TNFRSF11A, TAS1R3, RPS6KB1, CLEC7A, ARPC2, CNR1, CEBPB, SLC6A6, PDHB, UPK1A, MYRIP, IL11RA, NR5A2, ALDH3A1, CNTFR, CYP19A1, NELL1, GPR15LG, PER1, HLA-DRB1, SPIN3, WWP1, PGLYRP2, SNCA, CCS, ADRA2B, NFKB2, KCNA5, CNTN4, DVL1, SYCE2, ARF4, ERN1, SPIDR, OR6F1, ARHGAP42, STAG2, HERC5, PUM2, SPHK1, BRK1, PSMA3, OTOS, SCNN1B, NOS2, DDX5, IFITM2, WFIKKN2, CEP290, PLAU, SYT1, PSMA5, SERPINF2, RELB, ATG3, SCYL1, GAS6, PRKCD, TSHR, MAPK3, CRYAA, KLHL7, STS, GRIK5, MYO1B, HTR1D, BTD, SMAD3, LIMS1, FAM170B, GLI3, OR5D18, SLC9A2, UCN, FBXO43, KIF14, H2BC11, ECD, FKBP1A, KANK1, PIKFYVE, KCNK5, ARL6, PSMA6, MACROD2, TNFRSF11B, MICAL2, GMIP, CYFIP1, PCSK2, MAS1, SCAMP5, CCNB1, GRHL3, PAK1, STOML2, USP6NL, FAS, CCR7, MT3, TNR, HAUS4, PYGO1, NDUFAF3, FMN1, ESRP1, CCL24, FABP1, S1PR4, MCCC1, TMEM201, IGFBPL1, MAPK1, MLEC, SLC12A5, FANCF, GDF2, PDPK1, SLC28A1, ATP1A1, TIMM9, VANGL1, SLC22A12, FOXN4, TDG, SCNN1A, PAK5, CD207, PDGFA, ROCK1, NLRP6, C15orf62, PRMT7, CHAMP1, PSMA2, ARHGAP8, TRPC6, DNAJA2, LEF1, CRIPT, BMI1, FGA, NPEPPS, DDX39B, MIXL1, GMFB, SEMA3A, PARPBP, CHMP6, GPR107, AOC3, GRIK2, LIPK, TLR9, MAK16, UBQLN1, NEK11, SERPINE1, OCIAD1, KCNJ10, PSMB8, TSSK1B, CEP57, BARX2, BTRC, NPFFR1, ALG5, TAP2, CD27, POLA1, DOCK11, GDF10, SHOX2, BCL3, WDR62, ARHGEF11, BECN1, MAPT, MECOM, PIWIL2, APP, SLC25A39, FGF18, FBLIM1, HEYL, TCIRG1, SLC44A4, TBC1D2B, FGFR1, FUBP3, IDO1, ELF3, ABCG2, CACFD1, AXL, CCL1, RAP1A, ELK4, WNT1, MMP12, UBB, GJC3, TBC1D20, KLHDC3, CD55, HLA-G, LRRC46, SMAD4, BDH2, F3, BTG1, BAG5, PLA2G6, RERE, RPGRIP1L, RPS14, SLC2A6, PPARGC1A
Column: pone.0200003.s006.txt--Unnamed_391

Paper: PMC6049916 (part 94 of 145)
